Paper: PMC13752259 (part 6 of 8)
Gene lists read by software from the paper's tables and supplementary files (Rummagene). Names were converted to human gene symbols, whatever the organism studied; row order is not kept.

Column: 41467_2026_75751_MOESM4_ESM.xlsx-ExN-3-Gene
Genes (1109): ABCA6, ABCC5, ABHD12, ABHD8, ABR, ACACA, ACADM, ACBD5, ACKR3, ACO2, ACOT7, ACSL4, ACVR2A, ADAMTS3, ADCY5, ADGRB1, ADGRB3, ADGRG1, ADGRL2, ADGRL3, AEBP1, AEN, AFAP1, AHR, AK5, AKAP12, AKAP13, AKAP7, AKAP9, AKIRIN1, AKR1B1, AKT3, ALCAM, ALDH2, ALDOC, ALKAL2, AMACR, AMPD2, AMPH, ANK1, ANK3, ANKDD1A, ANKFY1, ANKRD26, ANKRD34A, ANKRD6, ANKRD7, ANLN, ANO4, AP1B1, AP1S2, AP1S3, AP3B2, AP4M1, APAF1, ARB2A, ARG2, ARHGDIG, ARL4A, ARL6IP1, ARPP21, ARRDC4, ARSG, ASAH1, ASAP1, ASCL1, ASIC2, ASXL3, ATAD2, ATP1B1, ATP2B1, ATP2B4, ATP5F1E, ATP5MK, ATP6V0B, ATP6V0E2, ATP9A, ATRNL1, ATXN1, ATXN7L1, AUTS2, AVIL, B3GALNT1, B3GALT1, B3GALT2, BACE2, BAIAP2L1, BAZ1A, BBC3, BCAS4, BCDIN3D, BCHE, BCL6, BDNF, BEX5, BID, BIRC5, BLACAT1, BLCAP, BLOC1S1, BPNT2, BRINP1, BRINP3, BTBD3, BTD, BTG1, BTG2, C11orf65, C11orf87, C12orf57, C15orf61, C1GALT1C1, C1orf115, C1orf216, C1orf226, C2orf66, C2orf80, C3orf70, C6orf141, C7orf25, CABIN1, CACNA1B, CACNA1E, CACNA2D1, CACNB2, CACNG7, CADM3, CALB2, CALM3, CALN1, CAMK1, CAMK2B, CAMK2D, CAMK2N1, CAMKK2, CARF, CARM1, CARMIL3, CBLB, CBLN1, CCDC149, CCDC171, CCDC184, CCDC7, CCDC85A, CCDC88A, CCNG1, CCNJ, CCSER1, CD83, CDC123, CDH12, CDH13, CDH2, CDH7, CDH8, CDHR3, CDK1, CDK17, CDK5, CDKL2, CDKN1A, CDON, CELF4, CELSR1, CEND1, CENPF, CENPP, CENPS, CEP135, CEP290, CEP68, CERK, CES4A, CFLAR, CGGBP1, CHCHD2, CHD5, CHGA, CHGB, CHL1, CHODL, CHRDL1, CHRNA5, CHST1, CHST2, CLCF1, CLDN6, CLIP2, CLSTN2, CLU, CNR1, CNTNAP2, COL26A1, COL6A1, COLGALT2, COMT, COQ10A, COQ7, CORO2B, COX20, CPNE1, CPNE4, CPNE7, CRABP1, CRCP, CREB5, CREG2, CRHR1, CRIM1, CRMP1, CRTAP, CRYAB, CRYM, CSMD1, CSMD2, CSRP1, CSRP2, CST3, CTBP2, CTNNA2, CTTNBP2, CUX2, CXXC5, CYP20A1, CYP2R1, CYRIA, DAAM1, DAB1, DACT1, DAGLA, DAPK1, DCAF6, DCBLD1, DCC, DCLK2, DCLK3, DCN, DCUN1D5, DDAH1, DDIT3, DDR1, DDRGK1, DDX55, DDX59, DEAF1, DEPP1, DGKB, DHCR24, DHCR7, DIRAS2, DLG2, DLG3, DMTN, DNAAF9, DNAH10, DNAJA4, DNAJB5, DNAJC12, DNAJC15, DNER, DOCK1, DOCK3, DOCK9, DOK6, DONSON, DOP1B, DPF1, DPH3, DPP10, DPP7, DPYD, DPYSL4, DRC9, DRP2, DSCC1, DSEL, DSTN, DTNA, DTNB, DTX4, DTYMK, DUSP16, DUSP18, DYNC1I1, DYNC2H1, DYNLT2B, EBF4, ECI2, EDA2R, EFNB2, EFS, EGR2, EGR3, EHD1, EIF3H, ELAPOR1, ELOVL2, EML1, EMX2, ENC1, ENHO, EOGT, EOMES, EPB41L3, EPHA3, EPHA7, EPHB4, ERBIN, ERG28, ETFB, ETV1, ETV3, EVI5L, EXOG, EZR, F11R, FABP3, FABP7, FAIM2, FAM110B, FAM120AOS, FAM124A, FAM151B, FAM162A, FAM163B, FAM169A, FAM174B, FAM20B, FAM227A, FAM241A, FAM3C, FAM50A, FANCF, FANCL, FARP2, FAT3, FAT4, FBLN2, FBXL2, FBXO31, FBXO41, FDFT1, FEZ1, FGD6, FGF11, FGF12, FGF14, FGFR1OP2, FGFR2, FIGN, FLRT2, FLRT3, FLVCR1, FN3KRP, FNDC3B, FOSL2, FOXN2, FOXQ1, FREM2, FRMD4A, FRRS1L, FRY, FSIP2, FURIN, FUT3, FUT5, FUT6, FUT7, FZD4, GABBR1, GABBR2, GABRA1, GABRA2, GABRA3, GABRA5, GABRB2, GABRB3, GABRG2, GABRG3, GADD45G, GALC, GALNT13, GALNT17, GALNT7, GAP43, GAS2L3, GAS7, GCC1, GCC2, GCNT2, GEMIN6, GFRA1, GFRA2, GLRA2, GNAI1, GNAO1, GNB5, GNG12, GNPTAB, GOLGA7B, GOLGA8B, GOLM2, GPATCH4, GPC2, GPR107, GPR153, GPR156, GPR158, GPR27, GPR85, GPRIN3, GRAMD1B, GREM2, GRIA2, GRIK2, GRIK5, GRIN1, GRIN2A, GRIN2B, GRM3, GRM5, GRM7, H1-3, H1-5, H2BC9, H6PD, HCN1, HCN3, HEBP1, HENMT1, HERC3, HES6, HEXIM1, HEY1, HGF, HHLA1, HIGD2A, HINT1, HK2, HMGCLL1, HMGCR, HMGCS1, HOOK1, HPCAL4, HS3ST1, HS6ST3, HSDL2, HSPA1B, HSPB1, HSPH1, HUNK, HYCC1, ICA1, ID4, IDH1, IDH3B, IER3, IFI44, IFI6, IFRD1, IFT80, IGF2BP2, IGFBP2, IGFBP5, IGSF9B, IL33, ILDR2, INA, INHBA, INSM1, INSYN1, INSYN2A, IP6K2, IPO5, IRGQ, IRS1, ITFG1, ITGB8, ITPR2, JADE1, JAK1, JAK2, JMJD4, KCNA4, KCND2, KCNF1, KCNG1, KCNH7, KCNH8, KCNJ3, KCNJ9, KCNMA1, KCNN2, KCNQ5, KCNV1, KCTD16, KCTD6, KEAP1, KHDRBS3, KIAA1549, KIAA1958, KIDINS220, KIF12, KIF16B, KIF1A, KIF26A, KIF3B, KIFC2, KIRREL3, KLHL13, KLHL2, KLHL29, KLHL35, KNOP1, KPNA4, L3MBTL1, LAMA1, LANCL2, LDB2, LEMD1, LGALSL, LHFPL3, LHX9, LIMCH1, LIMK2, LIN7B, LINGO1, LINGO2, LMO3, LNX1, LPCAT1, LRAT, LRRC28, LRRC4, LRRN3, LRRTM1, LRRTM3, LRRTM4, LRTM2, LSAMP, LSM11, LTBP3, LTBP4, LUZP2, LYPD1, LYST, MAGED2, MAGI1, MAN1A1, MAN2B2, MAP1A, MAP1B, MAP6, MAPK10, MAPK12, MAPRE2, MARK1, MAST4, MBOAT2, MCF2, MCTS1, MCUB, MDK, MDM4, MED11, MEF2C, METRNL, MFAP2, MGAT3, MGST1, MIB2, MICAL3, MIDEAS, MIMS2, MMP15, MMS19, MPC1, MPDZ, MPPED2, MSMO1, MSRA, MT-CYB, MT-ND2, MTA3, MTHFD1L, MTHFD2L, MTHFR, MTIF3, MTRF1L, MTRFR, MTUS1, MVP, MYCL, MYO16, MYRIP, NAGK, NAP1L2, NAP1L3, NBEA, NBL1, NCALD, NCAM1, NCAPD2, NCK2, NCKAP5, NCOR2, NCR3LG1, NDFIP1, NDN, NDST3, NDUFA2, NDUFB9, NDUFC2, NECAB2, NECTIN1, NECTIN3, NEFL, NEFM, NEGR1, NEK7, NELL1, NEO1, NFIA, NFIX, NFU1, NGEF, NGFR, NGLY1, NHSL1, NIPSNAP2, NME4, NMNAT3, NNAT, NPAS3, NPAS4, NPR3, NPRL3, NR2F1, NR2F2, NR3C2, NREP, NRG3, NRGN, NRP2, NRXN1, NRXN2, NSF, NSG2, NSMF, NTNG2, NTPCR, NTRK2, NTRK3, NTSR1, NUAK1, NUCB2, NUDCD3, NUFIP2, NUSAP1, NXF1, NYAP2, OGFOD1, OLFM1, ONECUT2, ORAI2, OSBPL6, OTUD1, OXCT1, PAG1, PAK1, PAK6, PALMD, PAPOLA, PARD3, PARD3B, PAX6, PCDH17, PCDH18, PCDH19, PCDH20, PCDH7, PCDH8, PCDH9, PCDHA4, PCDHB16, PCDHB5, PCDHGB6, PCDHGB7, PCLO, PCOLCE2, PCP4, PCSK1N, PCSK2, PCYT1B, PDE1A, PDE1C, PDE2A, PDE8B, PDHA1, PDIK1L, PDK1, PDLIM3, PDLIM4, PDZRN3, PEA15, PEBP1, PEG10, PEPD, PEX16, PEX5L, PGAP1, PGPEP1, PHACTR3, PHKG1, PHLDA3, PI4K2B, PICK1, PIK3R1, PINLYP, PIP4K2B, PITPNB, PIWIL2, PJA1, PKD1, PKIA, PLCB1, PLCB4, PLCXD2, PLEKHF2, PLEKHG1, PLP1, PLPPR3, PLPPR5, PLS3, PMEPA1, PNMA8B, PNPO, POLR2A, POLR2F, POLR2L, POLR3B, POMGNT2, POU3F2, POU3F3, POU3F4, POU5F2, PPARG, PPIL6, PPM1L, PPP1R13B, PPP1R14C, PPP1R15B, PPP1R17, PPP2R2C, PPP2R5D, PPP3CA, PRDM10, PRDM8, PRDX5, PRKACB, PRKAG1, PRKCB, PRKCE, PRKCG, PRKN, PRKX, PSD, PSD3, PSMG3, PTEN, PTGIS, PTPRN, PTPRN2, PTPRR, PTRHD1, PTX3, PUS3, PUS7L, PXMP4, QSER1, R3HDM1, RAB3B, RAB3GAP2, RAB3IP, RAB40C, RAI14, RALGAPA2, RANGAP1, RAPGEF5, RAPGEF6, RASAL2, RASSF1, RAVER2, RBM12, RBMXL1, RBX1, RCAN3, REC8, RECQL4, REV3L, REXO2, RGMA, RHBDD1, RHOC, RHPN1, RIIAD1, RIMS4, RIN2, RIPK1, RMC1, RMND1, RND3, RNF150, RNF152, RNF7, ROBO2, RPRM, RSPH9, RSU1, RTL5, RTN1, RTN3, RWDD1, S100A10, S100A6, S100PBP, SAP25, SAP30, SARAF, SAT1, SATB1, SC5D, SCG2, SCML2, SCN2A, SCN3A, SCN9A, SCNN1G, SCRT2, SDC3, SEC14L2, SEL1L3, SELENOM, SEMA3E, SEMA7A, SEPTIN9, SERF2, SERTAD1, SESN3, SETBP1, SETD1A, SETD7, SEZ6, SEZ6L, SFRP1, SFT2D2, SGSM3, SH2D3C, SH3BGRL, SH3BGRL2, SHC2, SHC3, SHD, SHISA7, SHISAL1, SHLD1, SIL1, SIPA1L1, SIPA1L3, SLA, SLC16A7, SLC17A6, SLC1A4, SLC25A40, SLC25A53, SLC26A11, SLC27A3, SLC35D4, SLC35F1, SLC36A1, SLC44A5, SLC4A10, SLC5A3, SLC6A1, SLC6A17, SLC8A1, SLC8A3, SLC9A6, SLC9B2, SLCO3A1, SLITRK1, SLITRK2, SLITRK3, SLITRK4, SLITRK5, SLK, SLURP2, SMAP2, SMARCA2, SMIM13, SMOC1, SNAP25, SND1, SNX24, SOBP, SOCS2, SOHLH2, SORCS3, SORL1, SOX2, SOX6, SPAG7, SPATA20, SPATC1L, SPIN3, SPOCK2, SPON1, SPSB1, SPTBN1, SRD5A1, SREBF2, SRFBP1, SRI, SRP68, SRXN1, SSBP2, ST3GAL1, ST3GAL6, ST6GAL2, ST6GALNAC5, STAT5B, STK16, STK32B, STMN1, STMN2, STON2, STRBP, STXBP3, STXBP5L, SULF2, SUN1, SUSD1, SV2A, SV2B, SYBU, SYN3, SYNE2, SYNGAP1, SYNJ1, SYP, SYT13, SYT14, SYT4, SYT5, TAFA1, TAFA2, TC2N, TCEAL3, TCEAL4, TCEAL5, TCTA, TECPR1, TENM1, TENM2, TENM3, TFAP2D, TFAP2E, TGIF2, THBS3, THOC7, THUMPD2, TIMM10B, TLE4, TLK1, TLK2, TMEFF2, TMEM108, TMEM123, TMEM132A, TMEM132E, TMEM145, TMEM150C, TMEM179, TMEM18, TMEM196, TMEM200A, TMEM232, TMEM35A, TMEM41B, TMEM63B, TMEM86A, TMEM97, TMOD1, TMTC4, TNFRSF10B, TNFRSF1A, TNFSF9, TNIK, TNNT1, TOB2, TOX, TPM1, TPM4, TRAM1L1, TRAPPC3, TRIB1, TRIB2, TRIL, TRIM22, TRIM27, TRIM7, TRMT6, TRPM4, TRPS1, TSHZ3, TSPAN13, TSPYL2, TSPYL5, TSTD1, TTC5, TTC9, TUBA1A, TUBA1C, TUBB2A, TUBB2B, TUNAR, TUT1, TXNIP, TYRO3, TYW2, UBASH3B, UBE2N, UBXN7, UCP2, UFM1, UNC5A, UNC5D, UNK, UQCRHL, USP28, USP32, USP49, USP54, USP6NL, UVRAG, VAT1L, VCAN, VCPKMT, VEGFB, VGF, VIM, VPS28, VPS37D, VSNL1, VWA5A, VWC2, WDR37, WDR41, WFDC2, WNT7A, YAP1, YPEL4, YWHAE, YWHAH, YWHAZ, ZBTB16, ZBTB41, ZBTB47, ZCCHC9, ZDHHC21, ZDHHC23, ZDHHC4, ZDHHC9, ZEB1, ZEB2, ZFHX3, ZFHX4, ZFPM2, ZFYVE9, ZMAT3, ZMYM4, ZNF132, ZNF141, ZNF229, ZNF232, ZNF285, ZNF296, ZNF300, ZNF333, ZNF337, ZNF33B, ZNF350, ZNF354C, ZNF428, ZNF483, ZNF558, ZNF670, ZNF703, ZNF704, ZNF708, ZNF736, ZNF77, ZNF782, ZNF804A, ZNF835, ZNRD2, ZSWIM5, ZXDC

Column: 41467_2026_75751_MOESM4_ESM.xlsx-IP-Gene
Genes (424): ABHD16A, ABHD6, ACAT2, ACTR3B, ADA2, ADCYAP1, ADGRB1, ADGRB2, ADGRV1, AK5, AMER2, ANGPTL2, ANKH, ANO4, APBA2, ARB2A, ARHGAP23, ARHGAP42, ARHGEF26, ARL4D, ARRB1, ASIC1, ATCAY, ATF5, ATP2B2, ATP5F1E, AUTS2, BARD1, BCL11B, BDH2, BHLHE22, BLACAT1, BLCAP, BRINP3, BTBD17, C11orf87, C1orf21, CABP7, CACNA1G, CACNA2D1, CACNG4, CADPS, CAMKV, CAPN1, CARHSP1, CCSAP, CD151, CDC42EP3, CDH11, CDH8, CDK5R1, CDO1, CDON, CDV3, CELF3, CELSR1, CELSR3, CERS4, CFLAR, CHAC1, CHCHD2, CHGA, CHRDL1, CHRNA4, CKB, CLMP, CNN2, CNR1, CNTN2, CNTNAP2, COL11A1, COL5A1, COL6A2, COL9A3, CORO1C, COX20, CPEB4, CPLX1, CRABP1, CRHR2, CSDC2, CUX2, CXCR4, CYYR1, DAAM2, DCAF16, DCX, DDAH1, DDAH2, DGKB, DHRS3, DIRAS1, DISP3, DLGAP1, DLL3, DLL4, DNAJA4, DNAJB5, DOK6, DOP1B, DPP7, DPYSL4, DSEL, DTNA, DTX1, DTX4, EEF1A2, EIF4EBP1, ENC1, EPB41L2, EPB41L3, EPHA3, EPHA4, EPHA5, EPHB2, EPHB6, ERC2, FAH, FAM131B, FAM149A, FAM20C, FAT4, FCGBP, FEZF2, FKBP10, FKBP9, FN1, FOSB, FOXN2, FOXO6, FOXP4, FRMD4A, FRMD4B, FSIP2, FSTL1, FZD7, GABRB2, GAREM2, GDAP1L1, GEM, GLCE, GNB1, GNG3, GPR156, GRIA1, GRK2, HDAC9, HES6, HK2, HMGCS1, HS3ST1, HS6ST1, HTRA1, HYCC1, ID4, IER5, IFI44L, IGFBP2, IGFBP5, IGLON5, IL33, ILDR2, INA, INF2, INSM1, IQGAP2, IQSEC1, IRF2BPL, ISLR2, ITGA2, JAG1, JAK2, JUND, KCNG1, KCNH1, KCNQ3, KCTD16, KCTD6, KHDRBS3, KIF21B, KIF26A, KLHDC8A, KLHL14, L1CAM, LAMA5, LBH, LDLRAD4, LEF1, LEMD1, LINGO1, LIPG, LMO3, LRFN4, LRGUK, LRIG1, LRP8, LRRC17, LTBP1, LY6E, LY6H, LZTS1, MAN1C1, MAPK12, MARK1, MASP1, MCUB, MDFI, MDM4, MED12L, MEIS3, MFAP2, MGST1, MID1IP1, MPPED2, MSRA, MT-ND4L, MTHFD2, MYC, MYCL, MYO16, MYT1, NAV2, NBL1, NCALD, NCAN, NELL1, NELL2, NEO1, NEUROD1, NEUROD6, NFASC, NFATC4, NFIX, NKAIN1, NKAIN4, NNAT, NOTCH3, NPTX1, NPTXR, NR2F1, NR2F2, NRN1, NRP1, NRP2, NRSN1, NRXN1, NSG1, NTN4, NTNG2, NUP93, NXPH4, OLFM1, OLFM2, OSBPL6, P4HA1, PAGR1, PALS1, PARD3, PARD3B, PAWR, PCDH11X, PCDH18, PCDH9, PCDHA2, PCDHB16, PCDHB5, PCSK6, PDE1A, PDE1C, PDE3A, PDE4D, PEA15, PEG10, PGAP1, PHGDH, PHLDA1, PHLDB2, PHYHIP, PID1, PIK3C2B, PIK3R1, PLBD2, PLCH2, PLPP3, PLPPR4, PLXNA2, PNP, POU3F2, PPFIA2, PPFIBP2, PPP1R15B, PPP1R17, PPP2R2B, PRDM8, PREX1, PRKCE, PRRT2, PSAT1, PTPN13, PTPRD, PTPRK, PTPRN2, QKI, RAB12, RAB13, RAB6B, RASD1, RASGEF1B, RASL11B, RBFOX3, RBP1, RCOR2, REC8, REEP1, REST, RGS16, RND2, RND3, RNF112, RNF187, RNF44, ROBO1, ROBO2, RTN1, RTN2, RUNDC3A, SALL2, SALL3, SATB2, SBF1, SCG3, SCRT2, SEL1L3, SEMA6B, SEMA7A, SEPTIN3, SEPTIN9, SERINC2, SESN3, SEZ6, SEZ6L, SEZ6L2, SH3RF3, SHC3, SHTN1, SLC17A6, SLC22A23, SLC35F1, SLC38A1, SLC44A2, SLC44A5, SLC4A10, SLC7A5, SLC8A1, SLC8A2, SLIT1, SMARCA2, SMOC1, SNAP25, SNCAIP, SORBS1, SORBS2, SORCS3, SOX2, SPARC, SPECC1, SPTBN2, SPTSSA, SRGAP1, ST6GALNAC5, STMN2, STON2, STX6, STXBP6, SVIL, SYT4, SYT7, TAC3, TAGLN3, TCEAL5, TCF4, TENM3, TFAP2C, TGFB3, THY1, TIMP2, TJP1, TLE2, TMEM108, TMEM132D, TMOD1, TMOD2, TMTC2, TNC, TOX3, TRIL, TRMT112, TSPAN13, TSPYL5, TTC9B, TUSC1, UNC5D, VASH1, VAT1L, VIM, WSCD1, XKR7, XYLT1, YAP1, YPEL4, ZDHHC22, ZEB2, ZFP36L1, ZFPM2, ZHX2, ZNF132, ZNF229, ZNF285, ZNF300, ZNF333, ZNF354C, ZNF462, ZNF558, ZNF736

Column: 41467_2026_75751_MOESM4_ESM.xlsx-oRG-Gene
Genes (660): ABCA5, ACAT2, ACKR3, ACSL3, ACTR3B, ACVR1, ADAM22, ADAMTS18, ADCYAP1R1, ADD3, ADGRV1, AEN, AHDC1, AHNAK, AK5, AKAP12, ALCAM, ALDH5A1, ANGPTL1, ANK3, ANKRD33B, ANKRD6, ANOS1, ANXA2, AP1S2, APCDD1, APOE, APP, AQP4, ARB2A, ARC, ARHGAP18, ARHGAP31, ARHGEF2, ARHGEF26, ARNT2, ARRDC3, ATP1A2, ATP1B2, ATP1B3, ATP2B4, ATP5F1E, ATP8A1, B3GALT1, BAIAP2, BBC3, BCAM, BCL2, BEND4, BLACAT1, BLCAP, BMPR1A, BOC, BRINP2, BRINP3, BSCL2, C11orf87, C14orf132, C1QL2, C1orf198, C1orf21, C1orf54, C6orf118, CA14, CA2, CADM2, CAMK2N1, CARHSP1, CAV2, CC2D2A, CCDC175, CCDC181, CD151, CD24, CD81, CD82, CDC25B, CDC42EP4, CDCA7L, CDH11, CDH12, CDH23, CDH8, CDHR1, CDK14, CDK18, CDK5R1, CDKN1A, CDO1, CDON, CEBPB, CEBPD, CELSR1, CEMIP2, CETN2, CFLAR, CHAC1, CHCHD2, CHDH, CHST1, CHST11, CHST2, CLDN10, CLU, CNKSR3, CNN3, CNR1, CNRIP1, COL5A1, COL6A1, COL9A3, COX20, CPE, CPEB4, CPNE2, CPNE4, CRABP2, CREB5, CRHR2, CROT, CRY2, CSGALNACT1, CSMD2, CTNNA2, CXCL12, CXCR4, CYFIP2, CYP51A1, CYYR1, DAAM2, DCX, DDAH1, DENND11, DGKB, DHCR24, DHCR7, DHRS3, DHRSX, DIO2, DIPK2A, DIXDC1, DLGAP1, DMRT3, DNAI1, DNAJA4, DNAJC1, DNER, DOCK1, DOCK3, DPP7, DPYD, DRAXIN, DRC4, DST, DTNA, DUSP4, DUSP6, DYNC2H1, DYRK2, ECHDC2, EEPD1, EFHC1, EFHD1, EFNB1, EFNB2, EFR3B, EGF, EGR3, EID3, EIF4EBP1, ELOVL5, EMD, EMID1, EMP3, ENTREP1, EOMES, EPB41L4A, EPHA2, EPHA3, EPHA4, EPHA5, EPHA6, EPHB1, EPHB2, EPHX1, ETFB, ETV1, ETV4, ETV5, EVA1C, F2RL1, FADS1, FADS2, FAM107A, FAM167A, FAM171B, FASN, FAT3, FAT4, FBLN5, FBLN7, FBN2, FDFT1, FEZF1, FGF13, FGFBP3, FGFR2, FGFR3, FGFRL1, FHOD3, FLNC, FOXN2, FOXP4, FRMD3, FRMD4B, FRZB, FSIP2, FTL, FZD3, GABRA2, GABRB1, GABRB2, GADD45A, GADD45G, GAS1, GAS7, GATM, GDPD2, GJA1, GLDC, GLIPR2, GNG12, GNG3, GNG4, GPC1, GPC6, GPI, GPR156, GPR173, GPR39, GPRC5B, GPX3, GRAMD1B, GRIA1, GRIA2, GRIP2, GSN, GYG2, H1-2, H4C3, HAP1, HAPLN1, HEG1, HES5, HKDC1, HMGCR, HMGCS1, HPCAL1, HSD17B11, HSP90B1, HSPA2, HSPB6, HTRA1, HYDIN, ICA1, ID2, ID4, IDH1, IDH2, IFI44L, IFT57, IGFBP2, IGFBP5, ILDR2, INSIG1, INSM1, IPCEF1, IPO5, IQGAP2, IRF2BPL, ISLR2, ITGA5, ITGA7, ITGB5, ITM2C, JADE1, JAG1, JAK2, JUNB, KCNE4, KCNG1, KCNH1, KCNJ10, KCNN3, KHDRBS3, KIAA1549L, KIF26B, KLF15, KLHDC8A, KLHL14, L3HYPDH, LAMP1, LDLR, LEF1, LEMD1, LHX2, LIFR, LIMA1, LIN7A, LINGO1, LIX1, LMO1, LMO3, LOX, LPL, LRATD2, LRIG1, LRIG3, LRP1B, LRP4, LRRC10B, LRRC17, LRRN1, LRRTM2, LRTOMT, LSS, LY6H, MAGEL2, MAGI1, MAML3, MAN1A1, MAP1A, MAP9, MAPK10, MAPK8IP1, MAPRE2, MARCHF3, MASP1, MAT2B, MCC, MCUB, MDFI, MDK, MDM4, MED12L, MEGF10, MEIS1, MEST, MFAP2, MFAP3L, MFGE8, MGAT4A, MGAT5B, MGST1, MMAB, MMD2, MMP15, MOB3B, MOCOS, MOXD1, MPPED2, MSMO1, MSTN, MT-ATP6, MT-ND1, MT-ND2, MT-ND3, MT2A, MT3, MTARC2, MTHFD2, MVD, MVK, MYO10, MYO5B, MYO9B, NAP1L3, NAV1, NCALD, NCAM1, NCAM2, NCAN, NDRG4, NEBL, NEGR1, NEO1, NES, NFIX, NHS, NIN, NLGN4X, NNAT, NOG, NOTCH2, NPAS2, NPC2, NQO1, NR2F1, NR2F2, NRG1, NRIP1, NRP1, NRP2, NRXN1, NSG2, NTN4, NTNG2, NTPCR, NTRK2, NUAK1, NUDT7, OBSL1, OLFM2, OLFM3, OSBPL6, OTOF, PACSIN3, PAM, PARD3B, PAWR, PCDH1, PCDH10, PCDH11X, PCDH18, PCDH9, PCDHB16, PCDHB5, PCGF5, PCLO, PCSK6, PDE1C, PDE3A, PDGFC, PDGFD, PEAK1, PEG10, PGAP1, PGD, PGPEP1, PHLDB1, PID1, PIK3IP1, PIK3R1, PITPNC1, PKD1, PKDCC, PLAT, PLPP3, PLSCR4, PMVK, PNPO, POU3F4, PPARGC1A, PPDPF, PPM1L, PPP1R15B, PPP1R17, PPP2R2B, PPP2R2C, PRAG1, PREPL, PREX1, PREX2, PRKCB, PROM1, PSAT1, PSD, PTCH1, PTCHD1, PTCHD4, PTGDS, PTPN14, PTPN3, PTPRN2, PUS7, PXDN, PXMP4, PXYLP1, RAB31, RAB33B, RAB3B, RABGAP1L, RALGAPA2, RAP1GAP, RARG, RASGEF1C, RBPJ, REEP3, REXO2, RFXANK, RGCC, RGS20, RGS3, RGS6, RHBDL3, RHOQ, RIC3, RIT2, RNF122, RNF152, RNF182, ROBO1, ROBO2, RRAGD, RTN1, S100A6, SALL2, SAMD12, SARAF, SAT1, SATB2, SC5D, SCARB2, SCD, SCN1A, SCN3A, SCN9A, SCUBE1, SDK1, SEL1L3, SELENOI, SELENOP, SELENOW, SEMA4B, SEMA6A, SEMA7A, SEPTIN9, SEZ6L, SFMBT2, SFRP2, SH3GL2, SHC3, SHISA2, SHISA6, SIPA1L2, SIRAL2, SLC10A4, SLC15A2, SLC16A14, SLC25A1, SLC35F1, SLC43A2, SLC44A2, SLC44A5, SLC4A10, SLC4A4, SLC6A11, SLC7A5, SLC8A1, SLCO1C1, SLF1, SLIT1, SLITRK5, SMARCD3, SNAP25, SNCA, SNCAIP, SNX10, SORCS1, SORCS2, SORCS3, SORL1, SOX2, SOX3, SP8, SPARC, SPATS2L, SPECC1, SPEF2, SPOCK2, SPRY1, SPRY2, SPRY4, SREBF2, SSX2IP, ST6GAL2, ST8SIA4, STARD4, STAT3, STC2, STK17A, STK39, STMN2, STON2, STOX1, SYNE2, SYT13, SYT4, TACC2, TBR1, TCEAL5, TCF4, TCTN1, TENM3, TFPI, TFRC, TGFB3, TGIF1, THBS2, THSD4, THY1, TIAM2, TIMP3, TLE2, TLE4, TMEM108, TMEM132C, TMEM132D, TMEM158, TMEM163, TMEM178A, TMEM38B, TMEM97, TMT1A, TNC, TNFRSF19, TNFSF9, TP53BP2, TPM2, TRIB3, TRIL, TRIM9, TRMT112, TRPM4, TSC22D4, TSPAN18, TSPYL2, TSPYL5, TTC9, TTLL5, TTYH1, TUBA1C, TXNIP, TXNRD1, VAMP2, VASH1, VAT1L, VCAM1, WDR41, WNT11, WNT7A, WWTR1, ZC3H12C, ZCCHC24, ZDHHC13, ZDHHC4, ZEB1, ZHX2, ZNF132, ZNF229, ZNF285, ZNF300, ZNF333, ZNF354C, ZNF385D, ZNF441, ZNF558, ZNF609, ZNF680, ZNF736

Column: 41467_2026_75751_MOESM4_ESM.xlsx-RG-Gene
Genes (545): ACTN2, ACTR3B, ADD3, ADGRB2, ADGRG1, ADGRV1, ADM, ADRM1, AGPAT4, AHNAK, AHSA1, AKAP12, ALCAM, ALDH3A2, ALDH6A1, ALDH9A1, ANGPTL1, ANKRD28, ANKRD37, ANOS1, ANXA5, APC, APOE, ARF4, ARHGEF2, ARL4C, ARRDC2, ARRDC3, ARRDC4, ARX, ASAP1, ATP1A2, ATP5F1E, ATP6V1D, ATRNL1, ATRX, B3GAT1, BAG3, BAHCC1, BAMBI, BAZ2B, BCAN, BCAT1, BCL11A, BEND4, BHLHE41, BLCAP, BLZF1, BMP2, BMP2K, BMPR1A, BOC, BORA, BPNT2, BRINP3, BRIX1, C11orf96, C1orf52, CA14, CA2, CACNA2D1, CARHSP1, CCDC181, CCDC9, CCNG2, CCNL1, CCT6A, CD24, CD274, CD82, CDC42EP3, CDH11, CDH23, CDK18, CDK5R1, CDKN1A, CDO1, CDON, CEP170, CERS6, CETN2, CFAP20, CFAP36, CFLAR, CHCHD2, CHMP2B, CHPF, CHRDL1, CHST11, CIART, CIB1, CKS2, CLK3, CLU, CNN3, CNTN3, COL16A1, COL1A1, COL4A5, COL4A6, COL5A1, CORO2B, COX14, COX20, CPE, CPEB4, CRABP2, CREB5, CRHR2, CRYAB, CSMD2, CSRNP1, CSRP1, CUL1, CUTA, CXCR4, CYBRD1, CYCS, CYRIA, DAAM2, DACH1, DACT1, DBI, DCX, DDIT4, DDT, DEDD2, DENND5B, DHRS3, DIO2, DISP3, DLX2, DMRT3, DNAH7, DNAJB1, DNAJB2, DNER, DPP6, DPP7, DPYD, DPYSL2, DST, DTNA, EBNA1BP2, EEF1AKMT3, EFNA1, EFNB1, EFNB2, EFR3B, EGFR, EGR1, EGR3, EIF2S3, EIF4A3, ELOVL5, EMP3, ENC1, EPAS1, EPHA2, EPHA4, EPHA5, EPHA6, EPHB2, ERO1A, ETFB, ETV1, ETV4, ETV5, EVA1C, EZR, F11R, FABP7, FAM107A, FAM110B, FAT1, FAT3, FBLN1, FBN2, FBXO32, FEZF1, FGFR2, FGFR3, FHOD3, FKBP10, FN1, FOXG1, FOXN2, FOXP4, FRMD4A, FRZB, FSTL1, FTL, FZD3, FZD8, GAB2, GABRA2, GABRB1, GAL3ST4, GAR1, GAS1, GBE1, GJA1, GJC1, GLI3, GNG12, GNL2, GOLPH3L, GOLT1B, GPC4, GPC6, GPM6A, GPRC5A, GPT2, GPX3, GRAMD1B, H1-2, H2AC6, H2AJ, H2BC21, H2BC26, H4C3, HAP1, HEG1, HES5, HILPDA, HK2, HKDC1, HM13, HMGB2, HMGCR, HMGCS1, HMOX1, HSP90AA1, HSP90AB1, HSPA1B, HSPA2, HSPA8, HSPD1, HSPE1, HSPH1, HYOU1, ICAM5, IDH1, IER3, IFI30, IGF2BP2, IGFBP5, IGSF9, INPP5D, INSIG2, INSM1, IPO5, IQGAP2, IRF2BPL, ISLR2, ISYNA1, JADE1, JAG1, JMJD1C, JMJD6, JUNB, KCNE4, KCNJ10, KCNJ4, KIAA1217, KIF26B, KLF3, KLHDC8A, KPNB1, KRT10, LAMP1, LDB1, LDLRAD3, LEMD1, LGALS1, LHX2, LIFR, LITAF, LIX1, LMO4, LOX, LPL, LRATD2, LRIG3, LRRC3B, LYSET, MAGI1, MAP1B, MAP9, MARK1, MASP1, MAST4, MAT2B, MAX, MCMBP, MDM4, MED12L, MEGF10, MEIS2, MEST, METRNL, MFAP2, MFSD2A, MGST1, MID1, MLEC, MLF1, MMP14, MMS22L, MMUT, MOB3B, MPC1, MPPED2, MSMO1, MT-ND1, MT-ND2, MT1X, MT3, MTCL1, MTHFD1, MVD, MVK, MXD1, MYO10, NAV1, NCAN, NDUFA5, NEDD4L, NEFM, NES, NEUROD2, NEUROD6, NFIA, NFIB, NFIC, NFIX, NGLY1, NINL, NNAT, NOG, NOLC1, NOP58, NOTCH1, NOTCH2, NPAS2, NPRL2, NR1D1, NR2F1, NR2F2, NRG1, NRXN1, NTNG2, NTPCR, NTRK2, NUAK1, NUDCD2, NXPH4, NXT1, OAF, OLFM1, OLFM2, ORC6, OSBPL6, PAX6, PCDH10, PCDH11X, PCDH17, PCDHB16, PCSK6, PDE12, PDGFC, PDGFD, PDP2, PELI2, PELO, PER1, PGP, PGPEP1, PHKG1, PIM1, PIP4P1, PITPNC1, PKD1, PLCB1, PLCE1, PLCG1, PLEKHA6, PLOD2, PLXNA4, PMP2, PNO1, POLE3, POU3F2, POU3F3, PPFIBP2, PPP1R16A, PPP2R2B, PREX2, PRKCB, PROM1, PROX1, PTCH1, PTGDS, PTGFRN, PTGR3, PTP4A3, PTPRG, PXDN, QPCTL, RAB31, RAB33A, RAB33B, RALGAPA2, RFFL, RGMA, RNF182, ROBO1, ROBO2, RTN1, RXRA, S100A6, SALL1, SAMD4A, SAP30, SAT1, SATB2, SCARA3, SCD, SCG2, SCUBE1, SDK1, SEC24A, SEC61G, SEL1L3, SEMA5B, SEPTIN11, SEPTIN9, SERF2, SERPINE2, SERPINH1, SETBP1, SEZ6, SEZ6L, SFRP1, SFRP2, SGCG, SHC3, SIAH2, SIKE1, SKIL, SLC1A3, SLC2A1, SLC31A1, SLC35F1, SLC38A3, SLC4A7, SLC6A6, SLC8A1, SLCO1C1, SLIT1, SNCAIP, SOX1, SOX3, SOX4, SOX9, SP8, SPARC, SPATS2L, SPECC1, SPNS1, SPRY2, SPSB3, SRP54, ST13, STC1, STK17B, STON2, STOX2, STRAP, STT3A, SYNE2, SYT13, SYT4, TAF13, TAF9, TCEAL5, TCEAL9, TCF4, TCP1, TFAP2C, TFCP2, TFPI, THBS2, TM9SF2, TMED3, TMEM108, TMEM131, TMEM132B, TMEM158, TMEM163, TMT1A, TMTC2, TNFSF9, TPD52L2, TRIM22, TRIM24, TRIM9, TRMT112, TSPAN3, TSPAN5, TSPYL5, TTR, TTYH1, TUBA4A, TXNIP, UFM1, USP37, VANGL2, VASH1, VAV2, VKORC1, VPS53, WIPF3, WIPI1, WNT7B, YKT6, ZC3H12C, ZDHHC13, ZDHHC4, ZEB1, ZFAND2A, ZFHX4, ZFP36, ZNF132, ZNF217, ZNF229, ZNF285, ZNF300, ZNF333, ZNF350, ZNF354C, ZNF462, ZNF558, ZNF736, ZNHIT2
